Paper: PMC9617616 (part 1 of 3)
Gene lists read by software from the paper's tables and supplementary files (Rummagene). Names were converted to human gene symbols, whatever the organism studied; row order is not kept.

Column: ns-JN-RM-0707-22-s06.xlsx-Fig_6D_Cell_localization_chart-Unnamed_1
Genes (1180): RPL21, RPS21, NDUFB10, EPN1, PPME1, SKP1, ADCYAP1R1, AK1, ALCAM, LNPK, KLC1, VAT1L, GRIA2, FMNL2, SPATA31G1, ECHS1, PPP1R1B, NRCAM, CR1L, CAP2, GNPDA2, PSMB7, RAP1GAP, EIF3A, ALDH1A1, LONP1, EIF5A2, TUBA4A, GABRB1, ELOA, AP3D1, PDIA4, TAOK1, PPID, ATP1B2, RPL3, STX1A, COX5A, MYL12B, PTPN11, SERPINA10, GNG12, DCLK1, AVIL, NPEPPS, HDHD2, TPP1, LRPPRC, NDUFA12, HNRNPC, CAPZA2, CRK, EPHX2, TALDO1, BLTP3B, TLN2, LIMCH1, ALDH6A1, SF3B2, A1BG, PCCB, PIP4K2B, YWHAG, ARHGEF7, DMTN, TST, ARF5, NDUFA2, FERMT2, SYNPO, FKBP1A, DOCK9, PCCA, ABR, NME1, ATP2B4, GABRB2, HSPA4, UBE2O, SDR9C7, ATP1A2, HMOX2, PLS3, SNX2, TJP1, FABP3, NCKIPSD, SLC25A5, STIP1, HNRNPD, FARP1, SUCLG2, ATP1A3, YBX1, IRX4, RPS14, SNRPB2, H1-0, PDXK, ACLY, GDI2, UBXN4, TKT, PPP2R5D, MAPK1, ASRGL1, EIF2S2, HBB, EEF1A2, GABRB3, PFKM, PACSIN1, MLC1, FAM117B, PSMC3, HSPA9, UNC13A, RAB1B, GNAI1, GOSR1, HSPA5, SERPINB6, SYNCRIP, TMED2, KHDRBS3, TOLLIP, CNDP2, ALDOC, KIAA0513, APBA2, SAR1A, ALDH2, GNB2, EEF1G, TAGLN3, ARMCX6, PYGM, CPT2, UQCRB, KHDRBS2, ATCAY, HSPA8, GSTM3, RB1CC1, ACSL3, TPI1, CRYAB, EPRS1, SYN2, PAK1, HNRNPH2, STAM, FKBP3, HM13, ATP2A2, HGS, CLDN10, YWHAH, SLC12A2, TUBG2, PC, GPR158, TUFM, GJA1, SNX1, CADPS, SDHB, USP14, HK2, DYNC1LI2, PSMD14, CRYM, PFDN2, ATP1A1, NEFL, YWHAB, LRP1, SAFB, PFKP, DPYSL2, CDC42EP4, PRKCG, PSMB5, PDHB, G6PD, RTN3, EEF1D, PPFIA3, ACTR1A, ALDH5A1, AAK1, SLC17A7, JAM2, UQCRC2, TUBA1B, PADI2, GNA13, CABP5, NCOA5, GTF3C5, DIRAS2, NONO, BSG, MTSS1, HNRNPU, SHROOM2, GNB5, PSMB3, TCEA1, CORO1B, EPB41L2, ABCD3, PYGB, TCP1, CAT, LIN7A, EIF3I, DNAJA2, MAP2K1, CST3, CDC42EP1, SLC6A1, RANBP10, VPS35, AK2, GNAZ, NARS1, RAP1A, ABAT, CCT3, GLDC, CLIC4, GAPDH, DDX19B, DARS1, ALDH7A1, RPS24, PSAT1, CLMB, HDLBP, BCAS1, CACYBP, ACTR3, AK3, HSPH1, KIF5B, ATP8B4, KBTBD11, GNPDA1, COQ9, SPTBN1, BCAN, PGP, ACADSB, CCT8, EMD, PDCD6IP, LIN7B, POR, VAPA, LMNA, UBE2N, GSTM5, APLP2, PDE2A, EIF4A2, PGK1, HSD17B4, TUBB4A, LRRFIP1, ASS1, AP2M1, ACTA2, PSMC1, DNAH3, NDUFA13, EPS15, EIF4G1, CSNK1G3, LIN7C, ACSS1, STRN3, RPS4Y1, SLC7A11, PCMTD2, GPX4, MYO5A, AKT2, AP1B1, MAOB, GPD1, GANAB, ANKS1B, MSN, NTM, CALB1, MAP4, MDH1, ACTG2, FASN, SLC39A12, ST13, PEBP1, ATP5F1A, MTCH1, INPP4A, SAE1, RPL13A, RRAGB, LANCL2, ABHD16B, PFKL, ARF1, GNAI2, SNX5, PLIN3, FGFR3, GDA, OPLAH, RPL23, MIF, NDUFA7, TUBG1, PPIA, NBEA, PSMB4, PGRMC1, GAB1, GPT, SLC27A1, ATAD1, BCAP31, PLIN4, RAB2A, PKM, GLUL, ICAM5, GARS1, SPTBN2, NAPG, PLEC, CADM2, TCEAL5, ERLIN2, ACTN4, VAT1, OGDH, CASKIN1, FNBP1, PAICS, PSMA7, CS, MTDH, TWF2, CPLX1, ALDH3A2, HEPACAM, SEC14L2, GSPT1, SCN3A, GNAO1, WSCD2, ATP5IF1, MSI2, CPLX2, NUCLEOLIN, DCTN1, RPL5, NDUFS7, AIFM1, CDV3, MAT2A, ME1, ATP2B2, LDHA, BKGD, MET, OMG, NCAM1, ERP44, MAPK3, PSMC5, EFCAB3, GIT1, PIP5K1C, SNAP25, CYFIP1, RDX, HNRNPL, SUCLA2, NPM1, PSMA3, DLST, DNM1L, NDRG4, SEC23A, SYNJ1, PAK2, PITPNA, VCP, RPS18, PKP4, CLTC, SLC38A3, DBN1, STRAP, CACNA2D1, GPM6A, PDLIM5, ACADVL, GHITM, B4GALT4, PCP4, STK33, MYO6, SULF1, CTNND2, RPL19, CHCHD6, EIF1AY, ATP5PO, CNTFR, SRGAP3, MAPT, RPL28, AIMP1, RAP2B, TSC22D2, RPL10, PRKAR1B, PHYHIPL, EEF2, CAMK2A, ARF3, OPA1, CPT1A, UBQLN1, CDC37, ACTR3B, MAP1B, LTA4H, RAC1, RPL30, CSPG5, NDUFS1, TUBB3, ACAT1, PRNP, TUBB2B, CIRBP, SRI, TPD52L2, PPP3R1, GATAD2B, OLA1, CCDC14, CCDC47, IARS2, IDH3G, TUBB4B, ADD3, ZNF512, GPC1, PUF60, TECR, SLC1A2, HPCA, CLUH, ADH5, CKM, MAPRE3, HSPD1, RNPS1, SRSF9, TRIP12, SETD5, ADHFE1, NCAM2, CYB5B, AHNAK, UFL1, ACTC1, RPLP0, CALR, COPA, TNR, SNW1, KCNAB2, SLC8A2, UBA1, PURB, ACTR1B, ARL8A, CNP, SNX6, PRKCA, DBT, REEP5, A4GALT, QDPR, SV2A, LTB4R2, ADK, YWHAE, IPO5, AP3B2, DHX15, HP1BP3, IDH2, ADD2, HIBADH, CFL2, MAOA, LAP3, RAB18, VIM, G3BP2, UQCRFS1, NPTX1, GLOD4, DLGAP2, CKMT2, DDX3Y, CADM3, PRKCB, SIK3, SDC4, ATP5F1D, GRM3, MLST8, PSMB2, ATP6V1H, DTNA, GLO1, PSMB1, NTRK2, UBQLN2, DSTN, SORCS2, MYH10, RPL13, GABRA2, HNRNPA0, CAPNS1, IDH3B, PHGDH, ACO1, ACTB, RNF214, PRKACB, IQSEC2, HNRNPUL2, NCEH1, WASF1, CAND1, NDRG3, PSIP1, DDT, HSPA4L, ATP6V1C1, TSR2, TFRC, ACADM, VPS26B, HPCAL4, CAPRIN1, RNF10, IVD, AGL, HK1, PACS1, NDUFS8, CANX, IQSEC1, DNM1, NAP1L1, RPS28, RBM14, CYC1, PSMD1, DDAH1, CDC42BPB, RUVBL2, EPS8, SLC24A2, GPRIN1, NAP1L4, RGS7, PGM2L1, SLC25A3, WBP2, CSDE1, RARS1, GNB1, PRPF19, PPP1R9B, CRKL, EIF5, KIF21A, ARHGAP32, MYEF2, USP5, EEF1A1, CD47, APPL1, ENO2, SLC1A4, PSD3, ACAA2, GPS1, TULP2, ATP5F1B, PLXNB1, SLC3A2, HADHB, TOM1, SYNGR3, GSTP1, SND1, NDUFA9, EHD3, PLCB1, TMX2, SCN1A, RPS17, RAPGEF6, CASK, GPC5, SUCLG1, TMOD2, CPNE1, PSMA5, STXBP1, PTPRZ1, ILF3, ACTG1, NDUFV1, SYP, FN3KRP, SRSF1, KPNB1, ATP4A, HADHA, CHORDC1, SCN2B, CTNNA2, CLASP2, CTNNA1, CTSB, CBR1, OSBPL1A, ENO3, KGD4, CDIPT, SH2D6, SLC44A1, ACO2, ATP6V1E1, AGPAT3, PSMD3, DHX9, RAP1B, ECI1, ATP6V1A, AP1G1, UQCRC1, PPA2, CSRP1, TRRAP, MAPK8, GPD2, KIF21B, MAPK10, SLC25A18, COPS4, CCT7, GNAS, GSK3B, PEA15, SLC9A6, PACS2, GLUD1, EPB41L3, WDR37, NMT1, STMN1, ATP1B1, PGM2, NDUFA10, FABP7, KIF5C, PRDX6, PDHA1, SPTAN1, ENO1, RAB35, SPARCL1, USP9X, P4HB, GABRA1, EIF3D, PCBP1, FABP5, RPL24, NHS, ACAA1, SRPK2, NDUFS4, PRDX5, PPM1B, DLGAP1, PPP2R1A, ALDOA, RAB5B, TIMCC, VTA1, SLC25A11, CFL1, OXCT1, CCT2, HNRNPR, DKK3, ATP2B3, BCKDHA, HMGCS1, ATP6V1G2, DLG4, NGEF, TIMM13, UBXN1, SLC4A4, MYL12A, DLAT, PPIB, GLS, RHOA, SYCP1, SIRPA, TUBB2A, PGD, PHB2, S100B, SH3GL2, AKT1, SCP2, ATP2B1, NCAN, SHMT2, ALDH1L1, SLC25A4, SFXN5, CTNNB1, ATP5F1C, SLC14A1, TRIM28, IDH1, CNN3, MYH14, DIRAS1, NAPB, SRM, TSC22D3, GPR37L1, GPD1L, TNIK, HYOU1, KIAA1549L, RTN4, TUBB, C2CD2L, ACOX1, DDB1, ROCK1, TTYH3, ACSF2, OGDHL, MYL9, HAGH, ALDH9A1, PICALM, KHSRP, ADD1, DAAM2, SH3GL1, RALB, CDKN1B, FH, MAP2, HNRNPH3, ARHGEF2, COPB1, SLC25A22, DLD, RPL27, DDX19A, TXNL1, RAB2B, RCN2, COX7A2, GFAP, SNAP91, ADCY2, RNH1, RTN1, HSP90B1, UGP2, AQP4, RAPGEF2, YWHAZ, RGS20, CD81, ACADL, PARK7, MAPK9, CAMKV, VCL, ITGB8, THOP1, TSPAN7, APBA1, BCLAF1, MATR3, PFN1, ATXN10, RPL4, SAR1B, AMPH, PPM1A, CLDN11, EIF3H, SNRPN, DBNL, HSP90AA1, GAS7, RAP1GDS1, DLG3, SLC8A1, GSPT2, CAMK2D, VDAC3, CCT5, CRMP1, UQCRQ, TPR, EPB41L1, PREX1, SLC1A3, PPP2R2A, UCHL1, ACTR2, MDH2, GPRC5B, ATP5PF, GNAL, MAP6, SH2B1, STRBP, SRSF2, IGSF8, RAB3A, RAB5C, PSPC1, ARID1B, CDH2, NCDN, MBP, SORBS2, CAP1, DPYSL4, PGAM2, COX4I1, ROCK2, TUBB6, THBS4, MTCL3, CNTN1, SDHA, ATG5, SORBS1, TSC22D1, OPCML, PTPRA, DDX1, MPC1, SLC12A5, HADH, RTCB, COX6A1, RAD23B, ACTA1, NCKAP1, HSPA2, ABHD16A, IPO7, APMAP, RPS19, GDI1, PSMD12, RPL10L, HNRNPK, DDX6, IGSF5, LNPEP, CFLAR, NF1, FKBP4, SNRPB, WDR47, PIN1, CCT6A, TARS1, OXR1, RAP1GAP2, CUL2, MYL6, IPCEF1, RPH3A, RAB14, RUFY3, RECQL4, EZR, SYN1, BTBD17, VBP1, GNL1, CAPZB, NHERF1, ARPC2, SRCIN1, PSMD4, FGFR1, ACOT7, IP6K2, SLC7A10, EIF5A, AHCYL1, PDLIM4, ENSA, DCTN2, CSNK1G2, MCCC1, UBE2V1, MPP2, GRIN2B, AHCYL2, DMXL2, FFAR2, MYO18A, CMPK1, CYFIP2, DOCK10, TOMM40, ARPC1A, CTNNA3, ANXA5, PLP1, SERBP1, ATP8A2, CXADR, SRP54, FLOT1, ACSBG1, HDAC1, M6PR, YWHAQ, CALU, TARDBP, VSNL1, ARHGDIA, PAFAH1B1, SLC4A10, NDRG2, NRF1, MAP1A, CAMK2B, JPH1, NDUFS2, PCDH1, RAB7A, TUBA1A, YKT6, DBX2, APOE, IMPACT, SUB1, RBM3, PPIL1, NFS1, RALA, BLVRA, DNM3, USO1, CISD1, TMED10, LRPAP1, ACTRT2, CHMP1A, DDX4, IMMT, BDH1, PGAM1, CKAP5, SYT1, TJP2, ANGPTL8, DDX17, BAIAP2, TOM1L2, AP2A1, TSC22D4, KCNJ10, KHDRBS1, DYNLL2, PCYOX1, ATL1, RWDD1, SLC20A1, PCLO, VCAM1, ATP6V0C, UBE2V2, HNRNPH1, ARPP19, TIMM23, EFHD1, HNRNPA2B1, KDM6A, PPP1R9A, GOT1, PPP3CA, NLN, BSN, PDIA3, MGLL, PYCR2, PA2G4, COBLL1, PSMC6, COTL1, PRKAR1A, ELMO2, MLF2, VAMP2, DDX3X, ARL8B, ELOC, BCKDK, ACACA, CSNK1G1, TWF1, ATP8A1, APP, CLU, MAGEB18, VAPB, DTNB, IDE, ACSL6, TMED9, NRXN1, EIF4A1, AFF3, ECI2, UPF1, RACK1, CAMK2G, SFPQ, PALM, ACOT11, AIFM3, ANXA7, TRH, ILK, IQGAP1, PITPNM2, IFT81, STX1B, CCT6B, SYNGAP1, HINT1, DNAJC7, SV2B, PSMA2, TTYH1, NME2, BIN1, PFN2, PABPC1, PCBP2, GART, ANXA6, PREP, HNRNPM, ENDOD1, HIP1R, LDHB, GPM6B, AK5, RBM8A, RAB21, WDR1, ETFA, SLC20A2, GRIN1, LASP1, MTCH2, NSF, CAPN2, RAB5A, ELAVL1, LY6H, EIF4H, ZPBP, MECP2, ATP6V0A1, ATP6V1B2, WASF3, EHD1, GALK1, CELF2, ETFB, HSP90AB1, DNPEP, WARS1, YARS1, PHYHIP, AKT3, ACTN1, NUDC, NCALD, ARHGAP28, GNAI3, PRDX1, TLN1, ECH1, MYH9, AP2A2, SCAMP5, GRB2, RAD23A, HSPA12A, DPYSL3, NACA, AARS1, ENAH, RYR1, DYNC1H1, FKBP5, EFHD2, NDUFB8, GMPS, DAG1, CHMP5, NECAP1, SCN2A, OAT, CADM1, S1PR1, PGM1, ACAD9, EMC1, IDH3A, RPS3, CKB, GOT2, RRAGA, HTT, CCT4, PPP1CB, STT3A, ACTBL2, HNRNPF, HDGF, EPN2, CNKSR2, CPSF6, ABI1, CORO2B, SCAMP1, DDX39B

Column: ns-JN-RM-0707-22-s23.xlsx-Fig_10D_String_Analysis-node1
Genes (8): HNF4A, CREM, MYCN, SMARCA4, KDM5B, EP300, KLF1, CREB1

Column: ns-JN-RM-0707-22-s23.xlsx-Fig_10D_String_Analysis-node2
Genes (9): SMARCA4, CREM, HNF4A, MYCN, KDM5B, ZFX, EP300, YY1, KLF1

Column: ns-JN-RM-0707-22-s12.xlsx-Fig_8A_2X_Changed_NSPs-Symbol
Genes (698): DEK, SLC6A17, F2, BLTP3B, ATP6V1G1, BRSK2, PIP5K1C, UBR4, BMPR2, SNX2, DLGAP2, USP4, FBL, PLA2G7, DNAJC7, BTF3, IPO4, IPO7, NEO1, CYTH2, VAMP3, SPON1, TRIM2, TTYH3, STAU1, ACSS2, TUBA1C, ALDH2, ADGRL3, VWF, UBL4A, FAM131B, NF1, C12orf57, EIF4G2, SLC2A1, NEK7, EPHX1, SRSF1, CFH, NAP1L5, SRP68, STRN, CDKL5, RASAL2, HLA-A, UBE2K, COBLL1, MRTFB, PDE1A, CROT, TSG101, PPP1R2, LUC7L2, ARFGEF3, NPTX2, EIF3E, RAPGEF2, NIBAN2, ASTN1, CD151, G3BP1, SNRPN, AP2S1, KGD4, VPS26A, PTK2, PCNA, HSPA1L, SUGT1, GNA12, UBA2, HTRA1, MVK, DOCK3, SCG2, WIPI2, NCS1, PCLO, ACYP1, NDUFA3, BPHL, FAM219A, EPHX2, UNC13A, GPR158, LMBRD2, SCAMP5, CHGB, SLC4A8, HNRNPM, ARHGEF9, MID1IP1, GRHPR, WDR7, PPA1, NSDHL, SMAP2, NUB1, CAMK2N1, IL18, NCEH1, DAG1, UGP2, ACSS1, SSB, GABARAPL2, KIF3C, BRSK1, PDP1, RNF20, COPS3, PTPMT1, CFAP36, GSTK1, STRN3, USP7, NRF1, RPS9, PDE4A, RPL17, ADPRH, DAAM1, ITPKA, IQSEC2, PABPN1, WDR45, DBT, SWI5, UGT1A6, GPT, ADI1, SLC7A2, SPIRE1, CLMN, MAOB, GNAZ, TPR, FKBP10, FETUB, GDAP1L1, STAT3, TACC1, GAB1, UGT1A1, PACS1, NARS1, SLC44A1, CDC42EP1, MIA3, GCN1, BCAS3, MYH9, SUPT5H, SCRN1, INPP4A, UBL5, SF3B2, CMIP, PON2, RAP2B, RB1CC1, SPAG7, ARHGEF12, APOA4, PSMD2, IDH3G, AKR1B1, HM13, FGA, YARS1, NRXN2, DLG2, SGTB, HDAC2, PXN, ATP5MF, GRIA1, SEC63, PALMD, NELL2, VPS35, PRPF6, CPEB2, GNA14, CDV3, CHCHD2, ARFGAP2, UBQLN4, ZBED5, TMEM263, SMARCE1, PSMD14, SEPTIN3, DRG1, PREP, ANXA1, WBP11, CORO1B, METAP1, SARS1, CLASP1, RNH1, ERC2, SPTBN4, XIAP, VDAC2, ETNPPL, CLINT1, BIN1, TRA2A, NPEPPS, PTPN11, PI4K2A, ARK2N, ARHGAP26, STT3B, TRA2B, ACTR1B, BLVRA, UCHL5, MFAP1, SNAP29, KIF2A, PIP4K2B, SERPINH1, IPO5, PSMD7, PSMD9, CTNND1, TBCA, ADRM1, FADS1, ATP8A1, NUP98, RANBP9, PRPF8, LETM1, AMPD3, ANKRD17, PSAP, PSMC6, REST, NDRG4, COPS4, TBR1, TEX15, SHANK2, FOXO3, PPP1R12A, PENK, EHD1, PIP4K2C, ATXN2, SUPT6H, PAK3, FUBP3, HTATSF1, EIF4H, FGB, APOA2, GRIPAP1, RNPS1, GARS1, ESD, ICAM5, CLMB, MECP2, PSD2, MTDH, RIPOR1, KIDINS220, PPM1E, KLHDC7A, CDK17, EIF3G, SUCLG1, ARHGEF7, CDC5L, YIPF3, APBB1, USP54, SLC12A2, CBL, USP47, DYNLRB1, DOCK4, CLUH, SLC4A10, STARD7, DNAJB6, MSI2, AK2, MAP2K7, EPB41L3, ANXA11, SYT5, VPS28, KBTBD11, GATAD2B, TGM2, CPEB4, NOTCH1, DDX1, MTOR, PLCG1, CTTNBP2NL, CSNK1D, LIMCH1, GSN, RBBP9, DDI2, UPF1, TOLLIP, SPIN1, ARL6IP5, MINK1, KARS1, PRKAR2B, WNK2, MTSS2, TAX1BP1, NECAP1, THOP1, EIF4A3, CDC42BPB, PABPC4, SYT11, SMARCA4, CSNK1A1, AMOT, SYNCRIP, ALG2, PSMA4, DNPEP, TOMM40, PLPBP, RPL3, SLC20A1, OCIAD1, GUCY1B1, AMT, DMD, LRRC8A, ARCN1, TLN2, PSMC2, TRIM9, EIF2A, CDK5, SOAT1, SMARCA5, ARHGAP1, AHNAK, LIMA1, CAMK4, TMED4, ACTN2, DMXL2, CORO1A, MBNL2, NMT2, DNAJB4, STXBP3, IGFBP5, TAMALIN, MAP7D1, PSMD13, FKBP2, UBL7, TAOK1, ZNF638, NBEA, PCSK2, DGKE, ATP2A1, GABRB2, CCDC88A, RAPGEF6, C11orf58, GPS1, TLN1, CCDC47, STXBP5L, HERC1, CLIP1, PRP4K, ATP5MK, IRF2BPL, TRAPPC2L, DHRS1, KIFBP, PDCD4, ENDOD1, SPCS1, SLC39A10, ADAR, HNRNPD, PAFAH1B2, PSME3, LUC7L, HNRNPR, BSN, HEPACAM, ANK3, CPE, AKR1A1, CAMKK1, LNPK, ERMN, PSPH, SEPTIN9, UFD1, RPS11, MFAP3L, OGDHL, ILK, LRRC47, SLC20A2, CPNE5, EIF5A2, UBXN4, CAPN2, CPEB3, ACSL1, PNN, SEPTIN2, NUFIP2, GALK1, PTPRF, UGT1A4, NENF, TOP2B, CTSA, EFTUD2, BCR, DECR1, SIPA1L1, CYRIB, CD200, UGT1A3, PITPNB, GTF2B, RAP1A, RPL35A, UROD, ZMAT2, GRK2, KLC2, ERC1, CPSF6, AMOTL1, PUM1, CLTB, USP14, RLBP1, UBE4B, APOH, TMEM132A, MLLT11, AP1G1, ACTBL2, S100A16, WDR1, GNL1, CIT, WASF3, GGACT, PRKAB2, ITIH4, CPNE6, ATP9A, RPS6, DDB1, SEMA4B, RBBP4, GOLGA2, AKAP12, PSMD11, NFIA, RNMT, LGALS3BP, CASK, ACTR3B, JCAD, SNRPB, PAPSS1, KIF5A, EEA1, SPAG9, COPA, GJB6, RBM22, GBF1, TOMM70, DHX36, SEC61B, SEMA4A, JPT1, CDH5, LNPEP, ACAP2, ARID1A, TSPAN31, SDF4, ETFB, FXR1, EMC2, PRICKLE2, TMX3, PGP, PCDH10, EMC3, IK, FN3KRP, MTCH2, ACBD5, DHX15, NFS1, RUVBL2, NIBAN1, SAR1A, SMC3, RYR2, CHST2, FMNL2, MTMR3, GRM5, CSNK1E, PDXK, PDE4B, DDX46, CLSTN1, PSPC1, BCKDK, ERH, FUBP1, RPLP0, CCDC6, UBE3A, MYEF2, ECI2, AGT, DNAJA4, SEC16A, LTA4H, SBDS, CAST, GAPVD1, PDCD10, EIF3F, POLDIP3, KIF1B, GIT1, ARL1, GLRX2, PHYH, ARFIP1, CRTC1, CUEDC2, VCL, TFG, LCMT1, EXOC7, ADD1, PI4KA, RASSF2, ABTB3, RARS1, PRKAR2A, PPP5C, HSD17B4, ABCF3, ITGB8, MSN, BUB3, COQ9, SEC31A, ATP6AP1, ADHFE1, ABHD4, SHMT2, CEP170B, RNF214, DNAJB11, EHD4, SLC7A14, XPO7, ITPA, SMARCC2, UBTF, ATL2, HDAC1, RPL18A, SDCBP, VGF, GPHN, PDE1B, BTBD8, GART, GNPDA2, HECTD1, HSD17B11, ARF6, LANCL2, SMARCA2, RHOB, API5, MEF2D, LRPPRC, MEGF10, ADGRB1, VPS37B, PGD, MADD, MPP2, LMAN1, PPM1H, CMTM5, DOCK9, CSE1L, TPP2, BAG3, CD9, SDF2, ERP44, DLGAP4, HIP1, GNPDA1, LGALS1, PRRC2C, PRKAR1A, LRP4, CSTF2T, GPT2, MYH14, CAV1, ACBD3, DLG1, EIF4G3, ERI3, ATP5PD, ECH1, GABRB3, RPS16, SEC23B, ARF4, EMC8, PNP, MANF, ABHD16A, ADGRL2, GOLGB1, KIAA1191, RAD21, ARHGAP32, CNOT12, HGS, TRIO, DPP10, RDX, HP, RAB3C, ACYP2, RBMX, STUB1, VCPIP1, IMPDH2, FKBP5, DIAPH1, APLP2, SEC23A, CCDC124, GLDC, DDX42, UBE2Z, H1-2, RAB12, CIRBP, TXNRD1, NAA15, CUL3, GRIN1, L1CAM, SEC62, GPD1, FGF12, SERPINE2, TMED9, FOXO1, PLTP, FGFR2, IMPA1, GRIN2A, ANKMY2, AGL, TFIP11, EIF3B

Column: ns-JN-RM-0707-22-s14.xlsx-Fig_8BSynGO_2Xchanged_NSPs-your_genelist_input; ns-JN-RM-0707-22-s14.xlsx-Fig_8BSynGO_2Xchanged_NSPs-gene_hgnc_id; ns-JN-RM-0707-22-s14.xlsx-Fig_8BSynGO_2Xchanged_NSPs-gene_symbol
Genes (117): PENK, GRIPAP1, SEMA4B, HNRNPD, AP1G1, ERC1, FXR2, NBEA, DIAPH1, CPEB2, ARHGEF7, MAPK3, MYO5A, ADGRL3, STXBP5L, IQSEC2, GPHN, NCAM1, CNN3, CTNND1, MTOR, SIPA1L1, CDKL5, HIP1, MPP2, NF1, HPCA, RBMX, EIF4A3, ERC2, ITPKA, DNM1, SHANK2, CRTC1, RPS6, PRKAR2B, MADD, ADGRB1, DMD, SCAMP5, ADD1, DLG2, GRK2, TRIO, APBB1, GRM5, BCR, DAG1, ARF6, DGKE, MECP2, HSPA8, NCS1, PUM1, NPTN, STAT3, CORO1A, PSD2, CDK5, SNAP29, PIP5K1C, SYT11, UNC13A, ARHGEF9, BSN, SLC6A17, ACTN2, ARL6IP5, PTK2, PTPRD, GABRB3, ACTB, SNAP47, PCLO, DNM2, CLSTN1, SDCBP, PRKAR1B, PRKAR2A, STAU1, CASK, CUL3, STX1B, STXBP3, DLGAP2, WASF3, CTNNB1, GUCY1B1, SCG2, ABR, NPTX2, GABRB2, CABP1, EHD1, ARF4, CPEB4, ADGRL2, AKAP12, BIN1, GRIN1, FXR1, DLGAP4, EPS15, GRIN2A, CPEB3, GRIA1, PTPRF, HNRNPM, CAMK4, UBE3A, PLCG1, DMXL2, PAK3, GIT1, NRXN3, VPS35, DLG1

Column: ns-JN-RM-0707-22-s17.xlsx-IPA_Upstream_Regulators-Upstream_Regulator
Genes (798): TENM1, IGFBP7, HMG20B, NCOA3, ZFYVE9, RGCC, GRIN2B, IGSF11, AGT, FAS, RFX1, EDN1, GRM2, GRM3, MTM1, HDAC3, GDF2, BCL6, HSPA8, NFE2L1, TFAM, COL6A1, PLN, NFE2L2, FMR1, FGF21, SMAD4, GABBR2, RAB1B, DLG3, FGF10, NCKAP1L, MRPS18B, CST5, ATP1A2, LDLR, GNA15, USF1, MLIP, UBE2M, SPZ1, TP53RK, SLC27A2, SP3, MEF2A, PFN1, IDH1, PGR, SRC, ONECUT1, LRPAP1, BDNF, MRTFB, SREBF2, CAB39L, SPP1, TOR1A, TRPM2, VEGFA, NEUROD1, HNRNPAB, DAG1, PRKG1, ASXL1, PAX6, SP110, MAP3K8, VCAN, GRIN1, RAB3B, SNAP23, DDX21, MED28, GFAP, ZFAT, COPS5, NR3C1, IL5, AKT3, NOTCH4, AGTR1, PRKAG3, PLIN1, PHIP, FN1, TSC2, EIF2AK4, HNRNPA1, DOT1L, PTPN23, WASF1, RAB7A, TCOF1, COL18A1, NOX4, MYC, CIP2A, ABI1, CYTH3, FASN, PGK1, ELAVL1, POR, SOX11, DNAJC3, USP8, CYP4V2, SNCA, SPDEF, TLN2, CLCA2, OMA1, CLDN7, DYSF, TOB1, FLT1, PRKAA2, CNTF, PKD1, RAPGEF1, VCP, CNGB3, EPM2A, RET, NTRK3, NRL, IREB2, CAV1, NUBP1, ADRA1D, APC, OLFM2, PLA2R1, BLOC1S5, ATN1, ATG5, NR1I2, POLR3G, APOA1, NR1H2, NR1D1, RTN4, CETP, LAMB1, HOXA3, METTL3, CASQ2, PPARG, SLC9A9, ADRB1, HOXA13, PSMB5, KAT5, RPS15, ADRA1A, GH1, SPTAN1, MTBP, ESRRA, NRCAM, CUL3, MITF, NR1H3, PPARGC1A, NEDD8, ZNF148, HEPH, ATP2A2, LPXN, FZD8, HOXC6, MYCN, FAM3B, PTEN, NKX2-3, CPEB3, MAP4K4, PLAGL1, CDH11, CNR1, ACLY, SLC12A6, ATF2, DGCR8, IKZF1, GLUL, CACNA1C, SNTA1, LIMS2, PHF21A, DMD, RORA, COMMD1, ILK, IRF4, CD28, LRP1, RBM5, GTF2I, TGFB1, TRAP1, EPB41, MARCKSL1, BMP7, S100B, LMX1A, PAX5, LIMS1, UHRF2, PALLD, CYP19A1, NRAS, SPTBN4, SEL1L, NCAM1, SP1, CLEC11A, KIF3A, ZFP36L2, ETV4, RICTOR, HIF1A, CALR, LIF, ICMT, IPO9, PDIA6, CCL5, SMAD3, LTBR, MBD2, EIF2AK3, CGA, XBP1, MAGEA11, EBF1, FOXA2, SBDS, GLIPR2, SLC30A3, EGR1, ELAVL3, ALCAM, WT1, SMARCA4, HSF1, AK1, UCP1, ARNT2, ZDHHC7, SFN, TCF7L2, LDHB, PAK4, PARG, ELL2, OSM, KLF17, SIM1, DSCAM, POLG, EGFR, RGL2, SCAP, PCGF2, PRNP, IFNG, SV2A, E2F1, CDK5, CRK, ZBTB7B, KITLG, NRIP1, AQP1, CD38, RB1, ASXL2, PIAS3, JUNB, CIDEC, SKP2, HSPBP1, HNRNPA2B1, NEURL1, ERG, CKAP5, GRIA2, CLOCK, APPL1, HNRNPR, TP73, NGF, STIP1, KDM3B, ULK4, H2AZ1, EHD2, COL9A1, LMNB1, DDIT3, SERTAD2, MCU, ADAM10, SENP1, RARA, NSUN6, TFEB, MYCL, LEP, IKBKE, ARNT, IGF1R, MPO, TTN, HOXA4, ATXN7, PPP1R13L, CACNB4, MAT1A, TRPC4AP, MMP3, FMN2, IFT57, SIRT1, AP2A1, MRTFA, UTRN, PHLPP2, RELN, MFSD2A, VANGL2, ADCYAP1, S100P, DVL3, CALCA, LAMC1, LEF1, ACO1, SOD1, GCK, FDXR, CYTH1, RAC1, HSF2, LAMP2, NPTX1, MYB, JAK2, RCE1, AR, GIMAP1-GIMAP5, RHOJ, ZNF202, MAP2, SMYD1, PRKAA1, OGA, LONP1, GPR17, ABCB1, UCHL1, EXOC5, CTNNBIP1, KCNK9, BCKDK, CUL4B, CUEDC2, WDFY2, TLE3, STUB1, MAPK7, NOTCH3, NAP1L1, SLC18A2, ERBB2, SMTNL1, MYOC, ANXA7, NDUFAB1, LIFR, PNN, IL1B, PKIA, ANGPT2, FAAH, SEMA5A, LARP1, PRKCE, IGBP1, NFYB, ACTA2, RXRA, NFIX, PNPLA2, ABCB7, NUBPL, GNA12, TFAP4, PSEN1, CREB3L2, DNMT3B, GSR, ALDH2, SLITRK5, ROR1, HOXA10, NR2C2, HNF4A, KRAS, NOS2, HES3, PITX2, ITGA3, FOLR1, ZFHX3, FTMT, RGS2, TSC1, EPAS1, QKI, BRCA1, LRP8, CNBP, MB, FOS, ESR2, PPARA, MKNK1, CCKBR, HGF, DICER1, TGFB3, HFE, CDKN1A, SNAI1, SRSF2, TNF, HRAS, DNAJB6, KDM5A, TMOD1, PPP1R15A, ACTC1, NDRG1, RHO, ACTG1, FZD1, SUMO3, SHANK3, VEGFB, NRF1, APOE, FGF19, PTP4A3, CFTR, ZNF746, GIT1, DTNA, DTNBP1, HOXD10, PRKDC, HDAC4, IL4, THRB, PTBP3, JUN, NME1, FDX2, ADRA1B, CEBPB, FGFR1, BACE1, SETD2, PRL, OLIG2, SH3TC2, RAC2, CSF1, MTTP, HTT, CTNNB1, H1-6, YY1, ESRP1, SRF, SAG, F2, SF1, ESR1, IL3, PROC, CXCL12, SUPT16H, SEPTIN4, HSPA5, HNRNPH1, TMBIM6, PRMT1, FOXO4, SATB1, LMX1B, FUS, NOTCH1, ERBB3, TP53, NPC2, SDCBP, ACOX1, KCNQ2, ALKBH5, MAP2K4, GCG, SPINK7, CELA1, PDK1, STK11, TP63, SREBF1, IL2, SORL1, SEC23B, DTNB, MLXIPL, CDK19, DCX, TUBB1, RXRB, MME, CDH1, ETV5, MAX, SLC6A2, KDM1A, FOXF2, RHOA, NLRP3, RPS4Y1, A2M, SLC9A6, OGT, DRP2, SLC6A3, MAPK8IP3, MECP2, MXD1, VPS26A, IFT88, CUX1, CDH2, TERT, SOX10, EIF3A, GLDN, SYNPO, SLC9A1, JUP, ULK1, P4HB, FH, KLF15, MMP9, TSG101, ITGB1, THRA, ATP2A1, H1-2, IGF1, PDX1, BAIAP2, BLOC1S6, PDCD10, SMARCB1, SUMO2, LIPA, YAP1, INSR, GATA4, C9orf72, RGS20, EIF3M, KDM5B, SLC13A1, ARHGEF12, PKN1, CCAR2, CLASP2, THOC5, MED30, SYVN1, MTOR, NET1, UPF2, ADCY1, INHA, MYH11, SUZ12, EGF, LILRB1, NFKBIA, NR3C2, FFAR3, MAPT, NGFR, RPTOR, XDH, PTP4A1, TXNRD1, RAF1, SP4, LIPE, ZDHHC2, DDX5, GDNF, NEUROG1, KEAP1, GABRA1, RNASEH1, HEY1, PRMT8, CREBBP, SETX, HBEGF, HSP90B1, NEIL2, PRKN, C1QA, FBXW7, NRG1, AKT2, PAWR, NTRK2, RRP1B, BRD2, SUB1, RNF139, ZEB1, KLF3, BARX2, MASTL, HSPA4, MAP2K7, PPARGC1B, CHMP2B, NTF4, STOX1, H2AX, EGR2, AHI1, NTF3, TFE3, ATF6, CSNK2A2, WNT5A, HOXA9, TGFBR2, ACTB, CD300LF, ESRRG, HES1, THBS4, ZIC2, RANBP9, GNB3, GNG7, ABCA1, NFYA, ERN1, IPMK, NSD2, PSEN2, ATIC, MYOD1, KRT19, FGF2, HDAC5, RND3, FBXO2, REST, INS, DSCAML1, EPO, CLUH, SLC48A1, GAST, LASP1, MMP12, NUP133, CYP1A1, SNRPE, SCARB1, NBN, PKM, GATA2, NR1H4, SOX4, GPI, VAMP3, FEV, SAFB2, MEMO1, VHL, RCOR2, SSRP1, ATF4, ZNF106, E4F1, PTH, CCND1, PLIN5, CTSD, APP, PPP3CA, CAST, PLEKHM1, SSPN, ITCH, STAT4, MED13, MYCBP, HNF1A, PLP1, CLPP, TRPM8, RXFP2, FBXO32, RASSF1, TWIST1, POU3F2, GLRX3, PTGS2, FTL, PLPP3, MYBL2, FOXO3, CD44, CREB1, PLA2G10, TOP1, SETDB1, NR4A1, MAPK14, SRSF1, SEPTIN5, PURB, CFB, NR1I3, GPS1, MAP2K1, RASSF5, ZNF503, MYZAP, ANTXR2, FOXA1, KDM8, TXN, ATP7B, EHHADH, ARID5B, LRP1B, CAPN2, PML, NFASC, IL15, NONO, PRKCI, DNMT3A, RHEB, ATG7, PAX3, ERBB4, PLG, LRP6, SGPP2, EP300, RXRG, UBQLN1, ATP5IF1, CREB3, GATA6, FHIT, AKT1, NRG4, PPARD, ELK1, CNOT6L, YWHAG, HSD17B4, AGRN, AHR, CTNND1, ADORA2A, PURA, NTN4, VPS26B, ST6GALNAC1, NCOA4, FICD
